Source: Rummagene, which extracts columns of genes from supplementary tables. Genes are given as human symbols even where the study used another organism, and not in the table's order.

Genes (1718): A1BG AAAS AAR2 AARS1 AASDHPPT ABCB7 ABCD1 ABCD3 ABCE1 ABCF1 ABCF2 ABCF3 ABRAXAS2 ACACA ACACB ACADVL ACAP2 ACAT1 ACLY ACO1 ACO2 ACOT7 ACOT9 ACP1 ACSL3 ACSL4 ACTB ACTBL2 ACTG1 ACTL6A ACTL8 ACTN1 ACTN2 ACTN4 ACTR1A ACTR2 ACTR3 ADAR ADNP ADRM1 ADSL ADSS2 AFM AGL AGPS AHCTF1 AHCY AHNAK AHSA1 AHSG AIFM1 AIMP1 AIMP2 AIP AK1 AK2 AKAP12 AKAP13 AKAP8 AKAP8L ALDH18A1 ALDH1A3 ALDH7A1 ALDOA ALDOC ALYREF AMPD2 ANAPC1 ANAPC7 ANKRD17 ANP32A ANP32B ANP32E ANXA1 ANXA11 ANXA5 ANXA6 ANXA7 AP1G1 AP2A1 AP2A2 AP2B1 AP2M1 AP3B1 AP3D1 AP3M1 AP4S1 APEH APEX1 API5 APIP APRT AQR ARCN1 ARF4 ARF5 ARHGAP1 ARHGAP23 ARHGDIA ARHGEF2 ARID1A ARID2 ARIH1 ASH2L ASNS ASS1 ATAD3A ATF1 ATG3 ATL2 ATL3 ATM ATN1 ATP12A ATP1A1 ATP1B1 ATP1B3 ATP2A2 ATP5F1A ATP5F1B ATP5F1C ATP6V1A ATP6V1H ATR ATXN2 ATXN2L BAG2 BAG3 BAIAP2L1 BASP1 BAZ1B BAZ2A BCAR3 BCAS2 BCCIP BCL9L BCLAF1 BCOR BIRC6 BLM BLVRA BOD1L1 BPTF BRIX1 BTAF1 BUB3 BZW1 C1QBP CACYBP CAD CALD1 CALR CAND1 CANX CAP1 CAPG CAPN1 CAPN2 CAPRIN1 CAPZA1 CAPZA2 CAPZB CARM1 CARS1 CASP8 CAST CAVIN1 CBS CBX3 CCAR1 CCAR2 CCDC6 CCDC86 CCNK CCNT1 CCT2 CCT3 CCT4 CCT5 CCT6A CCT6B CCT7 CCT8 CD2BP2 CD74 CDC16 CDC23 CDC27 CDC37 CDC42 CDC5L CDC73 CDCA2 CDK12 CDK2 CDK7 CDK9 CDKN2AIP CDV3 CEBPZ CELF1 CFL1 CHAF1A CHAMP1 CHCHD3 CHD4 CHEK1 CHERP CHORDC1 CHTOP CIAPIN1 CKAP4 CKAP5 CKB CLIC1 CLINT1 CLIP1 CLNS1A CLP1 CLPB CLPTM1L CLTA CLTC CLUH CMAS CMBL CNBP CNN2 CNOT1 CNOT12 COASY COL14A1 COL1A1 COL1A2 COL6A1 COL6A2 COL6A3 COPA COPB1 COPB2 COPE COPG1 COPS2 COPS3 COPS4 COPS5 COPS6 CORO1B CORO1C COTL1 COXFA4 CPNE3 CPS1 CPSF1 CPSF2 CPSF3 CPSF6 CPSF7 CPT1A CREBBP CRKL CRNKL1 CS CSDE1 CSE1L CSNK2A2 CSNK2B CSRP1 CSTB CSTF1 CSTF3 CTAG2 CTBP2 CTDP1 CTH CTNNA1 CTNNBL1 CTNND1 CTPS1 CTPS2 CTR9 CTTN CUL1 CUL2 CUL3 CUL4A CUL4B CUX1 CWF19L1 CYP51A1 CYRIB DAD1 DAP3 DARS1 DARS2 DAXX DAZAP1 DBN1 DBR1 DCAF1 DCPS DCTN1 DCTN2 DCTN4 DDB1 DDX1 DDX17 DDX18 DDX20 DDX21 DDX23 DDX24 DDX27 DDX39A DDX39B DDX41 DDX42 DDX46 DDX47 DDX5 DDX52 DDX56 DDX59 DDX6 DHCR24 DHCR7 DHX15 DHX16 DHX29 DHX30 DHX33 DHX36 DHX37 DHX38 DHX57 DHX9 DIAPH1 DIDO1 DIS3 DKC1 DLAT DLST DMAP1 DMD DMPK DMXL2 DNAAF5 DNAH3 DNAJA1 DNAJA2 DNAJA4 DNAJB1 DNAJB4 DNAJC11 DNAJC13 DNAJC7 DNAJC8 DNAJC9 DNM1L DNM2 DNMT1 DNTTIP2 DOCK7 DPF2 DPH5 DPM1 DPP9 DPYSL2 DRG1 DRG2 DSP DSTN DUS3L DYNC1H1 DYNC1I2 DYNC1LI1 DYNC1LI2 DYRK1A EBNA1BP2 ECHS1 EDC3 EDC4 EED EEF1B2 EEF1D EEF1G EEF2 EFCAB5 EFHD2 EFTUD2 EGFR EHD4 EHMT2 EIF2A EIF2AK2 EIF2B1 EIF2B3 EIF2B4 EIF2B5 EIF2S1 EIF2S2 EIF3A EIF3B EIF3D EIF3E EIF3F EIF3G EIF3H EIF3I EIF3J EIF3L EIF3M EIF4A1 EIF4A2 EIF4A3 EIF4B EIF4E EIF4G1 EIF4G2 EIF5 EIF5B ELAC2 ELAVL1 ELP1 ELP3 EMD EMILIN1 EML4 ENO1 ENSA EP300 EP400 EPB41L2 EPPK1 EPRS1 ERCC6 ERH ERP29 ESYT1 ESYT2 ETF1 ETV6 EWSR1 EXOSC10 EXOSC2 EXOSC4 EXOSC6 EXOSC7 EXOSC8 EXOSC9 EYA3 EZH2 EZR FAF1 FAF2 FAM120A FAM91A1 FANCI FAR1 FARP1 FARSA FARSB FASN FASTKD4 FBL FBLL1 FBXO22 FDPS FEN1 FERMT2 FERMT3 FGA FGB FGG FH FHL2 FIP1L1 FKBP1A FKBP4 FKBP5 FLII FLNA FLNB FLNC FN1 FNBP4 FOCAD FOSL2 FOXK1 FSCN1 FTH1 FUBP1 FUBP3 FUS FXR1 G3BP1 G3BP2 G6PD GABPA GALK1 GANAB GAPDH GAPVD1 GART GATAD2A GATAD2B GBE1 GCLM GCN1 GDA GDI2 GEMIN4 GEMIN5 GFM1 GFPT1 GLMN GLOD4 GLRX3 GLYR1 GMDS GMPS GNA13 GNAS GNE GNL1 GNL3 GNL3L GNPDA1 GOT2 GPD2 GPHN GPI GPKOW GPS1 GRWD1 GSR GSTM3 GSTO1 GSTP1 GTF2E1 GTF2F2 GTF2I GTF3C1 GTF3C2 GTF3C3 GTF3C4 GTF3C5 GTPBP1 GTPBP4 H1-2 H3-7 H4C1 HADHA HADHB HARS1 HAT1 HBB HBD HCFC1 HDAC1 HDAC2 HDAC3 HDGF HDLBP HEATR1 HEATR3 HECTD1 HELLS HERC4 HEXIM1 HK2 HLA-A HLA-B HLTF HMGCS1 HMOX2 HNRNPA0 HNRNPA3 HNRNPAB HNRNPD HNRNPDL HNRNPF HNRNPH1 HNRNPH2 HNRNPH3 HNRNPK HNRNPL HNRNPLL HNRNPM HNRNPR HNRNPU HNRNPUL1 HP HPD HPRT1 HPX HSD17B10 HSDL2 HSF1 HSP90AA1 HSP90AB1 HSP90B1 HSPA1L HSPA2 HSPA4 HSPA4L HSPA5 HSPA8 HSPA9 HSPB1 HSPBP1 HSPD1 HSPE1 HSPH1 HTATSF1 HUWE1 HYOU1 IARS1 IDE IDH1 IDH3A IDH3B IDH3G IDI1 IGF2BP1 IGF2BP3 IK ILF2 ILF3 ILKAP IMMT IMPA2 IMPDH1 IMPDH2 INF2 INPP5F INPPL1 INTS1 INTS13 INTS14 INTS3 INTS4 INTS6 IPO11 IPO4 IPO5 IPO7 IPO8 IPO9 IQGAP1 IRF2BP1 IRF2BP2 IRF2BPL IRS2 ITGB1 ITGB6 ITPR1 JAK1 JUNB JUP KARS1 KAT7 KATNAL2 KBTBD4 KDM1A KDM2A KDM3B KEAP1 KHDC4 KHDRBS1 KHSRP KIF16B KIF20A KIF23 KIF2A KIF2C KIF4A KIF5B KNL1 KPNA1 KPNA2 KPNA3 KPNA4 KPNA6 KPNB1 KPRP KRT18 KRT6B KTN1 KYAT3 L1CAM LAMC1 LANCL1 LAP3 LARP1 LARP4 LARP7 LARS1 LAS1L LASP1 LBR LCP1 LDHA LDHB LEO1 LGALS3 LGALS3BP LIG3 LIMA1 LIMCH1 LIMS1 LMAN1 LMAN2 LMNA LMNB1 LMNB2 LMO7 LONP1 LPCAT1 LPP LRPPRC LRRC40 LRRC47 LRRC59 LRRFIP1 LRRK1 LSG1 LSM12 LSM3 LSM8 LTA4H LUC7L2 LUC7L3 LUZP1 MAD1L1 MAGEB2 MAGED2 MAP2K1 MAP4 MAP4K4 MAP7 MAPK1 MAPRE1 MARCKS MASTL MAT2A MAT2B MATR3 MB MCCC1 MCCC2 MCM2 MCM3 MCM4 MCM5 MCM6 MCM7 MCMBP MCU MDC1 MDH1 MDH2 MDN1 MED1 MED17 MEF2D MEPCE MFAP4 MGST1 MGST3 MID1 MIDEAS MIER1 MIF MISP MKI67 MLH1 MLKL MMS19 MON2 MOV10 MRE11 MRI1 MRPS22 MRPS27 MSH2 MSH6 MSN MSTO1 MT-CO2 MTA1 MTA2 MTA3 MTAP MTCH2 MTHFD1 MTOR MTREX MYBPC3 MYG1 MYH14 MYH2 MYH4 MYH6 MYH7 MYH9 MYL1 MYL2 MYL3 MYL6 MYO10 MYO1C MYO1E MYOF NAA10 NAA15 NACA NACC1 NAE1 NAF1 NAMPT NANS NAP1L1 NAP1L4 NAPRT NARS1 NASP NAT10 NBN NCAPD2 NCAPG NCAPH NCBP1 NCEH1 NCKAP1 NCLN NCOA3 NCOA5 NCOR1 NCOR2 NDRG1 NDUFA10 NDUFS1 NDUFS3 NEFM NEK9 NELFA NFIA NFIC NFKB2 NFYC NHERF1 NHLRC2 NIBAN2 NIF3L1 NIPBL NKRF NLE1 NMD3 NME1 NNMT NOB1 NOC2L NOL11 NOL6 NOL9 NOLC1 NONO NOP2 NOP56 NOP58 NOSIP NPEPL1 NPEPPS NPLOC4 NPM1 NPM3 NQO1 NR3C1 NRBP1 NRDC NSDHL NSF NSUN2 NT5C2 NT5DC1 NUBP2 NUCKS1 NUCLEOLIN NUDC NUDCD1 NUDT2 NUDT21 NUDT4 NUDT5 NUMA1 NUP107 NUP133 NUP153 NUP155 NUP160 NUP188 NUP205 NUP214 NUP50 NUP85 NUP88 NUP93 NUP98 NVL NXF1 OAS3 OGFR OGT OLA1 OPA1 OSBP OSBPL8 OSBPL9 OTUB1 OTULIN OXCT1 P4HB PA2G4 PABPC4 PABPN1 PACS1 PACSIN2 PAF1 PAFAH1B1 PAICS PAIP1 PALLD PAPOLA PAPSS1 PAPSS2 PARK7 PARN PARP1 PBK PBRM1 PC PCBP1 PCBP2 PCCA PCCB PCF11 PCID2 PCMT1 PCNA PDAP1 PDCD11 PDCD4 PDCD6 PDCD6IP PDE12 PDHA1 PDHB PDIA3 PDIA4 PDIA6 PDLIM1 PDLIM5 PDS5A PDXK PEBP1 PEF1 PELO PELP1 PEPD PES1 PFAS PFDN5 PFKFB2 PFKL PFKM PFKP PFN1 PGAM1 PGAM5 PGD PGK1 PGM1 PGM2L1 PGM3 PGP PHAX PHB1 PHB2 PHC3 PHF5A PHGDH PICALM PICK1 PIGK PIK3R4 PITPNB PKM PKN2 PLAA PLEC PLIN3 PLOD1 PLRG1 PLS3 PMM2 PMPCB PMS2 POGZ POLA1 POLA2 POLD1 POLD2 POLD3 POLE POLR1A POLR1C POLR2A POLR2B POLR2C POLR2E POLR2H POLR3A POLRMT POP1 POR PPA1 PPAT PPIA PPIB PPIH PPM1F PPM1G PPME1 PPP1CA PPP1CB PPP1R10 PPP1R12A PPP2R1A PPP2R1B PPP2R2A PPP2R5D PPP4R2 PPP4R3A PPP5C PPP6R3 PQBP1 PRCC PRDX1 PRDX2 PRDX3 PRDX4 PRDX6 PREP PRIM2 PRKAA1 PRKACA PRKACB PRKAG1 PRKAR1A PRKCI PRKCSH PRKDC PRMT1 PRMT3 PRMT5 PRPF19 PRPF3 PRPF31 PRPF39 PRPF4 PRPF40A PRPF6 PRPF8 PRPS1 PRR12 PRRC2A PRRC2C PRSS56 PSIP1 PSMA1 PSMA2 PSMA3 PSMA4 PSMA5 PSMA6 PSMA7 PSMB2 PSMB5 PSMC1 PSMC2 PSMC3 PSMC4 PSMC5 PSMC6 PSMD1 PSMD11 PSMD12 PSMD13 PSMD14 PSMD2 PSMD3 PSMD4 PSMD5 PSMD6 PSMD7 PSMD8 PSME1 PSME2 PSME3 PSME3IP1 PSMG1 PSMG2 PSPC1 PTBP1 PTDSS1 PTGES3 PTGR1 PTPN1 PTPN11 PTRH2 PUF60 PUM3 PURA PUS1 PUS3 PUS7 PWP2 PYCR1 PYGB PYGL QNG1 QRICH1 QSER1 RAB14 RAB1A RAB1B RAB21 RAB5C RAB7A RABGGTB RACGAP1 RACK1 RAD18 RAD21 RAD23B RAD50 RAE1 RAN RANBP1 RANBP2 RANBP3 RANGAP1 RARS1 RAVER1 RAVER2 RBBP4 RBBP5 RBBP7 RBM10 RBM12 RBM12B RBM14 RBM15 RBM17 RBM22 RBM25 RBM26 RBM27 RBM33 RBM39 RBM5 RBM6 RBMX RCC1 RCC2 RCN1 RCOR1 RDX RECQL RECQL5 RELA RETSAT REXO2 RFC1 RFC2 RFC3 RFC4 RFC5 RFX1 RFX6 RIF1 RIMOC1 RIN1 RING1 RIOK2 RNF113A RNF169 RNF2 RNF20 RNF213 RNF40 RNH1 RNMT RNPEP RO60 ROCK2 RPA1 RPA2 RPA3 RPAP2 RPL10 RPL10A RPL11 RPL12 RPL13 RPL14 RPL15 RPL18 RPL18A RPL19 RPL21 RPL22 RPL23 RPL23A RPL24 RPL26 RPL26L1 RPL27 RPL27A RPL28 RPL29 RPL3 RPL30 RPL31 RPL34 RPL35A RPL37 RPL38 RPL4 RPL5 RPL6 RPL7 RPL7A RPL8 RPL9 RPLP0 RPLP1 RPN1 RPN2 RPP30 RPP40 RPRD1B RPRD2 RPS11 RPS12 RPS13 RPS14 RPS15A RPS16 RPS18 RPS19 RPS2 RPS20 RPS23 RPS24 RPS25 RPS27 RPS28 RPS29 RPS3 RPS3A RPS4X RPS5 RPS6 RPS6KA1 RPS6KA3 RPS7 RPS8 RPS9 RPSA RPTOR RPUSD2 RRM1 RRP12 RRP15 RRP1B RRP8 RSL1D1 RTCA RTCB RTF1 RTF2 RTN4 RTRAF RUVBL1 RUVBL2 S100A11 S100A4 S100A6 SAE1 SAFB SAFB2 SAMM50 SAP130 SAP30BP SARNP SART1 SART3 SBDS SCAF11 SCAMP3 SCD SCFD1 SCML2 SCYL1 SDE2 SDHA SEC13 SEC16A SEC22B SEC23A SEC23B SEC23IP SEC24C SEC31A SEC63 SELENBP1 SENP1 SERBP1 SERPINB1 SERPINB6 SERPINH1 SETD1A SETD2 SETX SF1 SF3A1 SF3A2 SF3A3 SF3B1 SF3B2 SF3B3 SF3B4 SF3B5 SF3B6 SFN SFPQ SFXN1 SH2D4A SHMT2 SHTN1 SIN3A SIN3B SIRT1 SKIC2 SKIC3 SLC16A1 SLC16A3 SLC1A3 SLC1A5 SLC25A1 SLC25A10 SLC25A11 SLC25A12 SLC25A13 SLC25A3 SLC25A4 SLC25A5 SLC25A6 SLC30A1 SLC30A7 SLC38A2 SLC3A2 SLC4A1AP SLC7A5 SLK SLTM SMARCA2 SMARCA4 SMARCA5 SMARCAD1 SMARCB1 SMARCC1 SMARCC2 SMARCD1 SMARCD2 SMARCE1 SMC1A SMC1B SMC2 SMC3 SMC4 SMCHD1 SMN1 SMNDC1 SMS SND1 SNRNP200 SNRNP70 SNRPA SNRPA1 SNRPB2 SNRPD1 SNRPD2 SNRPD3 SNRPE SNRPF SNW1 SNX1 SNX2 SOD2 SON SORBS2 SORD SPAG9 SPART SPDL1 SPG7 SPR SPTAN1 SPTBN1 SPTLC1 SQSTM1 SRM SRP68 SRPRA SRPRB SRRM2 SRRT SRSF11 SRSF3 SRSF9 SS18 SSB SSR4 SSRP1 STAG2 STAT1 STAT3 STAT6 STEEP1 STIP1 STK26 STOM STOML2 STRAP STRBP STT3A STXBP1 STXBP3 SUB1 SUCLA2 SUCLG1 SUGP2 SUGT1 SUN2 SUPT16H SUPT4H1 SUPT5H SUPT6H SUZ12 SVIL SYMPK SYNCRIP SYNE1 SYNGR2 TACC2 TAF15 TAGLN2 TALDO1 TAMM41 TARS1 TASOR TAT TBC1D15 TBC1D4 TBCD TBL1X TBL1XR1 TBL2 TBL3 TCEA1 TCERG1 TCF20 TCOF1 TCP1 TECR TES TEX10 TF TFCP2 TFG TFIP11 TFRC THOC1 THOC2 THOC3 THOC5 THOC6 THOP1 THRAP3 THUMPD3 TIGAR TIMM44 TIMM50 TIPRL TJP1 TJP2 TKT TLE3 TLK1 TLK2 TLN1 TLN2 TMED10 TMEM209 TMEM33 TMEM97 TMOD3 TMPO TMX1 TNNC1 TNPO1 TNPO3 TOE1 TOMM40 TOMM70 TOP1 TOP2A TOPBP1 TOR1AIP1 TOX4 TP53BP1 TPI1 TPM1 TPM3 TPM4 TPP2 TPR TRA2B TRAP1 TRIM25 TRIM28 TRIM29 TRIM33 TRIM47 TRIP13 TRIP6 TRMT1 TRMT10C TRMT1L TRMT2A TRNT1 TRUB1 TSEN2 TSFM TSLIG3A TSLIG3B TSN TSR1 TSSC4 TTC1 TTC27 TTC33 TTLL12 TTN TUBA1A TUBA1B TUBA1C TUBA4A TUBAL3 TUBB TUBB2A TUBB3 TUBB4A TUBB4B TUBB6 TUBGCP2 TUBGCP3 TUFM TWF1 TWF2 TXLNA TXLNG TXN TXNDC5 TXNL1 TXNRD1 U2AF1 U2AF2 U2SURP UBA1 UBA2 UBA3 UBA6 UBAP2 UBAP2L UBE2K UBE2L3 UBE2O UBE3A UBLCP1 UBQLN1 UBQLN2 UBR1 UBR4 UBR5 UBTF UCHL5 UCK2 UFD1 UGDH UGP2 UHRF1 UIMC1 UMPS UNC45A UPF1 UPF3B UQCRC1 UQCRC2 URB1 URB2 USO1 USP10 USP14 USP15 USP24 USP28 USP3 USP34 USP36 USP48 USP5 USP7 USP9X UTP20 UTP3 UTP4 VAPA VARS1 VAT1 VBP1 VCL VCP VDAC1 VDAC2 VDAC3 VIM VIRMA VPS16 VPS26A VPS29 VPS35 WAC WAPL WARS1 WBP11 WBP2 WDHD1 WDR26 WDR33 WDR43 WDR48 WDR5 WDR70 WDR77 WDR82 WNK1 WRNIP1 WTAP XAB2 XPO1 XPO5 XPO7 XPOT XRCC1 XRCC5 XRCC6 XRN2 YARS1 YARS2 YBX1 YBX3 YEATS2 YLPM1 YTHDC1 YTHDF2 YWHAB YWHAE YWHAG YWHAH YWHAQ YWHAZ ZBED1 ZC3H11A ZC3H14 ZC3H18 ZC3H4 ZC3HAV1 ZC3HAV1L ZCCHC8 ZFC3H1 ZFR ZMYM4 ZNF148 ZNF207 ZNF281 ZNF326 ZNF546 ZNF609 ZNF622 ZNF638 ZNRD2 ZPR1 ZW10 ZYX
Column: joces-139-264534-TableS1.xlsx-RAPIDS1_TMEM209-Unnamed_3

Genes (1164): AARS1 ABCB7 ABCD3 ABCF1 ABCF2 ABCF3 ACACA ACACB ACADVL ACAT1 ACLY ACO1 ACO2 ACOT7 ACSL3 ACSL4 ACTB ACTBL2 ACTG1 ACTL6A ACTL8 ACTN1 ACTN4 ACTR1A ACTR2 ACTR3 ADAR ADNP ADSL AHCTF1 AHCY AHNAK AHSA1 AIFM1 AIMP1 AIP AK2 AKAP12 AKAP8 AKAP8L ALDH18A1 ALDOA ALYREF AMPD2 ANAPC1 ANKRD62 ANKS3 ANP32A ANP32B ANP32E ANXA1 ANXA5 ANXA6 AP2A1 AP2A2 AP2B1 AP3B1 AP3D1 AP3M1 AP4S1 APEH API5 APOA1 APRT AQR ARCN1 ARF4 ARHGDIA ARHGEF2 ARID1A ARID2 ARPC3 ARPC5 ASNS ASS1 ATIC ATN1 ATP13A1 ATP1A1 ATP1B1 ATP1B3 ATP2A2 ATP2B1 ATP5F1A ATP5F1B ATP5F1C ATP5PO ATP6V1A AZIN2 BAG3 BAIAP2L1 BASP1 BAZ1B BCAR3 BCAS2 BCL9L BCLAF1 BLM BLOC1S6 BLVRA BOD1L1 BRIX1 BSG BTAF1 BUB3 C1QBP C3 CACYBP CAD CALR CAMK2A CAND1 CANX CAP1 CAPN1 CAPRIN1 CAPZA1 CAPZA2 CAPZB CARM1 CARS1 CAST CBR1 CBS CCAR1 CCAR2 CCDC6 CCNK CCNT1 CCT2 CCT3 CCT4 CCT5 CCT6A CCT6B CCT7 CCT8 CD74 CDC23 CDC37 CDC42 CDC5L CDC73 CDKN2AIP CELF1 CFL1 CHD4 CHERP CHORDC1 CIAPIN1 CIZ1 CKAP4 CKB CLIC1 CLNS1A CLPB CLPTM1L CLTA CLTC CLUH CMAS CMTR1 CNDP2 CNN2 CNOT1 CNOT12 CNP COASY COL1A1 COL1A2 COL4A5 COL6A1 COL6A2 COL6A3 COPA COPB1 COPB2 COPE COPG1 COPS4 COPZ1 CORO1A CORO1B CORO1C COTL1 CPS1 CPSF1 CPSF3 CPSF6 CPSF7 CPT1A CRACR2A CRNKL1 CS CSDE1 CSE1L CSRP1 CSTB CTH CTNND1 CTPS1 CTR9 CTSD CTSG CTTN CUL1 CUL4A CUL4B CYCS CYP51A1 DARS1 DAZAP1 DBR1 DCD DCTN2 DDB1 DDOST DDX1 DDX17 DDX20 DDX21 DDX23 DDX27 DDX39A DDX39B DDX41 DDX42 DDX46 DDX47 DDX5 DDX6 DEK DHCR24 DHCR7 DHX15 DHX16 DHX29 DHX30 DHX33 DHX38 DHX9 DIAPH1 DIDO1 DIS3 DKC1 DLAT DLST DMAP1 DMD DNAAF5 DNAH10 DNAH3 DNAJA1 DNAJA2 DNAJB4 DNAJC7 DNM1 DNM1L DNMT1 DOCK7 DPM1 DPYSL2 DSC1 DSP DSTN DTX3 DYNC1H1 DYNC1I2 ECH1 ECHS1 EDC4 EED EEF1B2 EEF1D EEF1G EEF2 EFHD2 EFTUD2 EIF2AK2 EIF2S1 EIF3A EIF3B EIF3D EIF3E EIF3F EIF3G EIF3I EIF3J EIF3L EIF4A1 EIF4A2 EIF4A3 EIF4B EIF4E EIF4G1 ELAC2 ELAVL1 ELP1 EMD EML4 ENO1 ENO2 EPRS1 ERAP1 ERCC6 ERH ERP29 ESYT1 ESYT2 ETF1 EWSR1 EXOSC10 EXOSC9 EZR FABP5 FAF2 FAR1 FARSA FARSB FASN FASTKD4 FAU FBLL1 FBXO22 FDPS FERMT3 FGA FGB FGG FH FHL2 FKBP1A FKBP2 FKBP4 FKBP5 FLII FLNA FLNB FLNC FOXC1 FOXK1 FSCN1 FUBP1 FUBP3 FUS G3BP1 G6PD GANAB GAPDH GART GATAD2B GCLM GCN1 GDA GDI2 GEMIN4 GEMIN5 GFM1 GFPT1 GLO1 GLRX3 GLUL GMDS GMPS GNL3 GOT1 GOT2 GPD2 GPHN GPI GPM6A GPS1 GRWD1 GSPT1 GSR GSTO1 GSTP1 GTF2I GTF3C1 GTF3C3 GTPBP4 H1-2 H1-5 H4C1 HADHA HADHB HAT1 HBB HCFC1 HDAC1 HDAC2 HDGF HDLBP HEATR3 HEXIM1 HMGA1 HMGB2 HNRNPA0 HNRNPA3 HNRNPAB HNRNPC HNRNPD HNRNPDL HNRNPF HNRNPH1 HNRNPH2 HNRNPH3 HNRNPK HNRNPL HNRNPLL HNRNPM HNRNPR HNRNPU HNRNPUL1 HP1BP3 HPD HSD17B10 HSP90AA1 HSP90AB1 HSP90B1 HSPA1L HSPA2 HSPA4 HSPA4L HSPA5 HSPA8 HSPA9 HSPB1 HSPD1 HSPH1 HTATSF1 HUWE1 HYOU1 IARS1 IDH1 IDH2 IDH3A IDH3B IDH3G IGF2BP1 IGF2BP3 IK ILF2 ILF3 IMMT IMPDH2 INTS13 IPO11 IPO5 IPO7 IPO8 IPO9 IQGAP1 IRF2BP2 IRS2 ITGB1 JUNB JUP KARS1 KAT7 KATNAL2 KBTBD8 KDM1A KDM3B KHDRBS1 KHSRP KIF23 KIF2A KIF4A KPNA1 KPNA2 KPNA6 KPNB1 KPRP KRT18 KRT6B L1CAM LANCL1 LARP1 LARP4 LARS1 LAS1L LASP1 LBR LCP1 LDHA LDHB LEO1 LGALS3 LGALS3BP LIG3 LIMA1 LMNA LMNB1 LMNB2 LMO7 LONP1 LPAR2 LPCAT1 LPP LRPPRC LRRC40 LRRC47 LRRC59 LRRFIP1 LTA4H LTF LUC7L2 LUC7L3 LYZ MACROH2A1 MAD1L1 MAGED2 MAP1B MAP4 MAPK1 MAPRE1 MAT2A MAT2B MATR3 MBP MCCC1 MCCC2 MCM2 MCM3 MCM4 MCM5 MCM6 MCM7 MCMBP MDC1 MDH1 MDH2 MDN1 MEF2D MEPCE MFAP1 MGST3 MICAL3 MIF MISP MKI67 MLH1 MPP2 MRI1 MSH2 MSH6 MSN MTA1 MTA2 MTHFD1 MTOR MTREX MYH14 MYH3 MYH6 MYH7 MYH9 MYL6 MYO10 MYO1C MYO1E MYOF MZB1 NAA10 NAA15 NACA NACC1 NAE1 NAMPT NAP1L1 NAP1L4 NARS1 NASP NBN NCAPG NCAPH NCBP1 NCEH1 NCKAP1 NCOA5 NCOR1 NCOR2 NDRG1 NEK9 NFIA NFIC NIPBL NIT2 NKRF NMD3 NME1 NOC2L NOL9 NOLC1 NONO NOP2 NPEPPS NPLOC4 NPM1 NQO1 NR3C1 NSF NSUN2 NT5DC1 NUCLEOLIN NUDC NUDT21 NUDT4 NUMA1 NUP133 NUP153 NUP155 NUP160 NUP205 NUP214 NUP50 NUP85 NUP93 NUP98 NXF1 OGFR OGT OTUB1 OXCT1 P4HB PA2G4 PABPC1 PABPC4 PABPN1 PACSIN2 PAF1 PAICS PAPSS1 PAPSS2 PARK7 PARN PARP1 PBK PBRM1 PC PCBP1 PCBP2 PCCA PCCB PCF11 PCMT1 PCNA PDAP1 PDCD4 PDCD6 PDCD6IP PDHA1 PDHB PDIA3 PDIA4 PDIA6 PDLIM5 PDS5A PEBP1 PELP1 PES1 PFAS PFKL PFKM PFKP PFN1 PFN2 PGAM5 PGD PGK1 PGM1 PGM2L1 PGM3 PGP PHAX PHB1 PHB2 PHGDH PICALM PICK1 PKM PLAA PLEC PLIN3 PLOD1 PLP1 PLRG1 PLS3 PMVK POGZ POLA1 POLA2 POLD1 POLD2 POLD3 POLDIP3 POLR1A POLR2A POLR2B POLR2C PON2 POP1 POR PPA1 PPAT PPIA PPIB PPM1F PPM1G PPME1 PPP1CA PPP1CB PPP2R1A PPP2R2A PPP4R3A PPP6R2 PQBP1 PRCC PRDX1 PRDX2 PRDX3 PRDX4 PRDX6 PRELP PRKCSH PRKDC PRMT1 PRMT5 PRPF19 PRPF3 PRPF39 PRPF4 PRPF40A PRPF6 PRPF8 PRRC2C PRSS56 PSIP1 PSMA1 PSMA3 PSMA4 PSMA5 PSMA6 PSMA7 PSMB1 PSMB2 PSMB5 PSMC1 PSMC2 PSMC3 PSMC4 PSMC5 PSMC6 PSMD1 PSMD12 PSMD14 PSMD2 PSMD3 PSMD4 PSMD5 PSMD6 PSME1 PSME3 PSMG2 PSPC1 PTBP1 PTGR1 PTK2 PTPRC PUF60 PURA PUS1 PUS7 PWP2 QRICH1 RAB10 RAB7A RABGGTB RAC2 RACK1 RAD21 RAD50 RAN RANBP1 RANBP17 RANBP2 RANBP3 RANGAP1 RARS1 RAVER1 RAVER2 RBBP4 RBBP5 RBBP7 RBM10 RBM12 RBM14 RBM15 RBM17 RBM22 RBM25 RBM26 RBM27 RBM39 RBM6 RCC1 RCC2 RCN1 RCOR1 RDX RECQL RELA RFC2 RFX1 RIF1 RING1 RNF20 RNF40 RNH1 RNMT RNPEP RPA1 RPA2 RPL10 RPL10A RPL11 RPL13 RPL14 RPL15 RPL18 RPL18A RPL19 RPL22 RPL23 RPL23A RPL24 RPL27 RPL27A RPL28 RPL29 RPL3 RPL35A RPL38 RPL4 RPL5 RPL6 RPL7 RPL7A RPL8 RPL9 RPLP1 RPN1 RPP30 RPRD2 RPS10 RPS11 RPS13 RPS14 RPS15 RPS15A RPS16 RPS18 RPS19 RPS2 RPS20 RPS23 RPS24 RPS25 RPS28 RPS3 RPS3A RPS4X RPS6 RPS7 RPS8 RPS9 RPSA RRM1 RRP1B RTCA RTCB RTN4 RTRAF RUVBL1 RUVBL2 S100A6 S100A8 S100A9 SAFB SAFB2 SAP130 SART1 SART3 SBDS SC5D SCAF11 SCAMP3 SCD SDHA SEC23A SEC23B SEC24C SERBP1 SERPINB1 SERPINB6 SERPINH1 SETD2 SF1 SF3A1 SF3A2 SF3A3 SF3B1 SF3B2 SF3B3 SF3B4 SFN SFPQ SFXN1 SHMT2 SHROOM3 SHTN1 SIN3A SLC16A1 SLC16A3 SLC1A2 SLC1A3 SLC1A5 SLC25A11 SLC25A13 SLC25A3 SLC25A5 SLC25A6 SLC3A2 SLC4A1AP SLC7A5 SLK SLTM SMARCA2 SMARCA4 SMARCA5 SMARCB1 SMARCC1 SMARCC2 SMARCD1 SMARCE1 SMC1A SMC2 SMC3 SMC4 SND1 SNRNP200 SNRNP70 SNRPA SNRPA1 SNRPD2 SNRPD3 SNRPE SNW1 SNX1 SNX2 SOD2 SON SPATA20 SPDL1 SPTAN1 SPTBN1 SQSTM1 SRL SRM SRP14 SRPRA SRRM2 SRRT SRSF1 SRSF2 SRSF3 SRSF7 SS18 SSB SSR4 SSRP1 SSX2IP STAG2 STAT1 STAT3 STIP1 STMN1 STOM STRAP STRBP STXBP1 SUB1 SUGP2 SUPT16H SUPT5H SUPT6H SURF4 SUZ12 SYMPK SYN1 SYNCRIP SYNE1 SYPL1 SYT1 TACC2 TAF10 TAF15 TAGLN2 TALDO1 TARS1 TBC1D15 TBC1D4 TBCB TBL1XR1 TCEA1 TCERG1 TCOF1 TCP1 TECR TES TEX10 TF TFG TFRC TGFBI THOC2 THOP1 THRAP3 TIMM44 TJP2 TKT TLE3 TLN1 TMED10 TMED2 TMEM109 TMEM209 TMPO TMSB4X TNC TNPO1 TNPO3 TOE1 TOMM40 TOMM70 TOP1 TOP2A TOR1AIP1 TP53BP1 TPI1 TPM3 TPP2 TPR TRAP1 TRIM25 TRIM28 TRIM29 TRIM33 TRIM4 TRIP13 TRMT1 TRMT1L TSFM TSLIG3B TSR1 TSSC4 TTLL12 TUBA1A TUBA1B TUBA1C TUBA4A TUBAL3 TUBB TUBB3 TUBB4A TUBB4B TUBB6 TUFM TXLNG TXN TXNDC5 TXNRD1 TYMP U2SURP UBA1 UBR5 UBTF UCK2 UFD1 UGDH UGP2 UHRF1 UMODL1 UNC45A UPF1 UQCRC1 UQCRC2 URB1 USP10 USP14 USP24 USP28 USP3 USP36 USP5 USP7 USP9X UTS2 VARS1 VCL VCP VDAC1 VDAC2 VDAC3 VIM VPS26A VPS35 WAPL WARS1 WBP11 WBP2 WDHD1 WDR1 WDR43 WDR5 WDR70 WDR77 WDR82 WNK1 WRNIP1 XAB2 XPO1 XPO5 XPOT XRCC1 XRCC5 XRCC6 XRN2 YARS1 YARS2 YBX1 YEATS2 YLPM1 YTHDC1 YTHDF2 YWHAB YWHAE YWHAG YWHAH YWHAQ YWHAZ ZBED1 ZC3H11A ZC3H18 ZC3HAV1 ZCCHC8 ZFR ZMYM4 ZNF207 ZNF326 ZNF384 ZNF638 ZW10
Column: joces-139-264534-TableS1.xlsx-RAPIDS2_TMEM209-Unnamed_3

Paper: PMC12967149
